Paper: PMC8261504 (part 175 of 183)
Source: Rummagene, which extracts columns of genes from supplementary tables. Genes are given as human symbols even where the study used another organism, and not in the table's order.

Column: ADVS-8-2101458-s006.xlsx-S_Table_8_1_TCGA-Unnamed_866
Caption: Supporting Table 8.1  Click here for additional data file
Genes (49): ALPL, ATF6, BCKDHA, C2CD4C, CCDC172, CDX4, CKAP2, CRH, CYSTM1, DCUN1D5, DEGS1, EXT2, FBXO4, FXYD2, G3BP1, GMCL1, HIC1, HOXC8, HSF2BP, ICAM1, IFNA7, IGF2R, IMMT, LTBP4, MRPS18B, MS4A1, MTFR1, MUC16, NFIA, NXPH2, OR5V1, PDZRN3, PFN2, PRC1, PTPRE, QDPR, RAD54L2, RAP1A, RBBP4, SACK1F, SLC5A6, SQSTM1, TSPAN7, UGT1A3, VRK2, VXN, XPO5, YTHDC2, ZNF557

Column: ADVS-8-2101458-s006.xlsx-S_Table_8_1_TCGA-Unnamed_867
Caption: Supporting Table 8.1  Click here for additional data file
Genes (49): ANKMY2, ASIC1, BRPF1, CDC16, COL5A3, DUS1L, ETFDH, FILIP1, GMNN, GPSM3, GRHL2, HERC1, HNRNPA0, IFNA8, ITPKB, KCTD4, KLHDC8A, KLHL28, MCIDAS, MGAT5, MORN2, MS4A2, NKPD1, NPC2, NPEPPS, NSD3, OR2B2, PDCD7, PIGA, POGLUT3, POMT2, PPP2R2A, PSMA5, PTGER2, PTTG1, R3HDM1, RRP12, S100A11, SEC16A, SMAD2, SPG7, THOC6, TMSB15B, TSSC4, UBD, UPF3A, WDR26, WDR81, ZNF574

Column: ADVS-8-2101458-s006.xlsx-S_Table_8_1_TCGA-Unnamed_868
Caption: Supporting Table 8.1  Click here for additional data file
Genes (48): ABT1, AGO2, AP4S1, AURKA, CCS, CD34, CDKN2D, DEF8, DPCD, FBXL8, FZD1, GLMP, GNAL, GPR17, HACD2, HADH, HTR1F, IFNB1, KIF14, MAOB, METTL6, NFIC, PITPNM1, PLSCR1, POU4F3, PPM1A, PRCP, PRRX2, PSMD7, PTBP2, PTPN2, RAB12, RCC1L, RGS1, SETDB1, SPINT2, SPON1, TAX1BP1, TKT, TLR2, TMEM164, TMEM87B, TOR4A, UBE2Z, XAGE2, YWHAE, ZNF222, ZNG1A

Column: ADVS-8-2101458-s006.xlsx-S_Table_8_1_TCGA-Unnamed_869
Caption: Supporting Table 8.1  Click here for additional data file
Genes (49): AP1S2, ARR3, ASB7, ASCL1, CDC14A, CHORDC1, CLN5, CNTN4, COL11A2, DCUN1D5, FAM241B, FZD4, GGPS1, HHAT, HIC1, IFNE, KLHDC9, KTI12, MAPKAPK2, METAP1, MMP9, NDEL1, NDUFA11, NIPSNAP2, PARP4, PHGDH, PIK3CB, PRMT5, PSMD5, RAD23B, RGL3, RGS1, RMDN2, RPS14, SGSM3, SIPA1L1, SKP1, SNRPD3, SUCLG2, SVOP, TBX2, TFPI, TGFB1, TNFRSF10B, VSTM4, ZIK1, ZNF275, ZNF284, ZSCAN9

Column: ADVS-8-2101458-s006.xlsx-S_Table_8_1_TCGA-Unnamed_870
Caption: Supporting Table 8.1  Click here for additional data file
Genes (49): ABHD12, ADH1B, AGAP1, ALG5, AP1M1, BMP6, CALCA, CBFB, CCDC3, CD82, CDC42EP4, CRYBG2, CSRP1, DAPP1, DCTN6, ENDOG, EOLA1, EZH2, FZD6, GAGE2C, GTPBP1, HOXC12, ICMT, IFNG, JARID2, MAP2K3, MICAL3, MT1X, NDUFS4, NLN, PBDC1, PDK1, RALGAPB, RECQL5, RPP21, RTBDN, RYR1, S100A9, SCTR, SNRPA1, SPAG9, TMEM126B, TMEM209, TPGS2, UCP3, VRK3, ZBTB33, ZNF224, ZNF354C

Column: ADVS-8-2101458-s006.xlsx-S_Table_8_1_TCGA-Unnamed_871
Caption: Supporting Table 8.1  Click here for additional data file
Genes (48): ABCA8, ABCG4, ASAP3, ATP5PF, B4GALNT1, BCL10, BEND7, BRCA2, CA12, CIBAR1, CORO1A, COX16, EMC8, FOXRED1, FYN, FZD7, HACD4, HMBS, IFNK, INPP1, KLC2, KLF1, LDLRAD4, LRP8, LSP1, METTL26, MPHOSPH9, MRPL3, MSH6, MSTO1, MTPAP, NAA50, NBPF12, NDUFB3, NEFL, NR2C2AP, PAN2, PFN1, PGM5, PITPNB, PMPCA, PTGES, SEC11A, SLC41A1, STAT1, TARS1, TRDMT1, ZNF234

Column: ADVS-8-2101458-s006.xlsx-S_Table_8_1_TCGA-Unnamed_872
Caption: Supporting Table 8.1  Click here for additional data file
Genes (47): ADM, APIP, ASPH, ATP2C1, CKLF, DAG1, DNAAF9, ECT2, FGD4, FH, FLT4, FZD8, H2AC8, HERC2, IFNW1, LSM2, LTAP1, LYL1, MARK1, MNX1, OTUD5, PBK, PLEKHA3, PPP2R5D, RBPJ, RGS16, RPA2, S100B, SBF1, SDC4, SERPINA1, SLC24A4, ST3GAL2, TAOK3, TIMM17A, TRAT1, TSC22D3, TSHZ1, TUBA1A, TUBA3D, UGCG, ZFTRAF1, ZMYM1, ZNF138, ZNF226, ZNF274, ZNG1A

Column: ADVS-8-2101458-s006.xlsx-S_Table_8_1_TCGA-Unnamed_873
Caption: Supporting Table 8.1  Click here for additional data file
Genes (44): ABCB10, ABO, ACP7, ANXA4, ASCL1, BACH2, BLVRA, BRIX1, BTRC, CA6, CACNA1A, CEACAM19, CHSY3, CLP1, CPAP, CPE, EDN1, EEF1A2, FABP6, FGF3, FZD9, HDHD3, IFI16, IGF1, KHSRP, MKRN1, MTHFD2L, NAGA, NDFIP1, ODC1, PIK3C2A, PINK1, PLEKHB2, PMM2, RAB38, SLC35E4, SLC5A7, TBC1D5, TFDP1, TMEM230, TRHDE, UBE2H, WDR46, ZBTB16

Column: ADVS-8-2101458-s006.xlsx-S_Table_8_1_TCGA-Unnamed_874
Caption: Supporting Table 8.1  Click here for additional data file
Genes (46): AAK1, ACP1, AIFM2, ASPSCR1, ATP1A2, ATP2A1, ATP5IF1, BCAM, BDP1, BTF3L4, BTG3, CAMTA1, COX7B, COXFA4L3, EMILIN2, FAM89A, GATA1, GDE1, GDF7, GGPS1, HMG20A, IGF2, IL10RB, IMPA2, KLF13, LY9, MAP3K10, NOP58, NUP37, OSR2, PIAS3, PLXDC2, PLXNB2, PODNL1, REEP4, SAMD13, SELENOW, SOX5, TAAR8, TMCC2, TRIM37, TTC39A, UBE3B, WAS, XPO5, ZC3H18

Column: ADVS-8-2101458-s006.xlsx-S_Table_8_1_TCGA-Unnamed_875
Caption: Supporting Table 8.1  Click here for additional data file
Genes (46): ABHD6, AFAP1L1, ALDH18A1, APOE, ARID2, ATP6V1F, CAPN9, CEPT1, CFL2, CLCF1, DDX55, DLG2, DNAAF3, DPY19L3, DUSP15, GABBR2, GNG10, GPR101, GPR22, GRK3, H4C6, HNRNPL, HOXD13, HTN1, IHH, KIFAP3, KLC4, MAPK12, MFSD11, NPM1, PALM3, PI4K2B, POLR1F, PRPSAP2, RCL1, RPLP2, RTRAF, SELENOI, SLC29A2, STAMBPL1, STAT1, STIM1, TAS1R3, TMA16, UBL3, VPS37A

Column: ADVS-8-2101458-s006.xlsx-S_Table_8_1_TCGA-Unnamed_876
Caption: Supporting Table 8.1  Click here for additional data file
Genes (43): ABRACL, ADGRE3, ALDH1B1, ANTXR1, APOC1, ATP23, BMPR1A, CAND1, CBX5, CDV3, CEP15, CEP192, CHST8, DNAJB2, DNAJC18, DUSP11, DYNC1I1, FAABTP, FLVCR1, GAD2, HNRNPAB, IL10, LPL, LRRC8D, MAP3K14, MOCS2, MORN1, MRPL23, NCBP2, OR1A1, PCYOX1L, PNOC, POLD2, POLR2E, PRKAR1A, RNASEH2A, RPA1, RPS6KC1, SCML1, SDF4, SNX7, SRGN, UMODL1

Column: ADVS-8-2101458-s006.xlsx-S_Table_8_1_TCGA-Unnamed_877
Caption: Supporting Table 8.1  Click here for additional data file
Genes (44): ADGRE2, AKIRIN1, ALDH5A1, ANKFN1, AP1G1, APOC2, ATP1B1, BMPR2, CDH4, CTR9, DIS3L2, DUSP4, EIF3D, ENO2, FAH, GHR, HERC6, IL11, KLF13, LDAH, LRP6, LRRC37A2, MANSC1, MED17, MLF2, MPLKIP, MS4A1, NFIX, NIP7, OR1D4, PIMREG, PPP5C, PTPN5, RAD54L, RTCA, SLC27A2, SMARCA4, SOCS3, SORBS1, SPAG5, STX7, TMEM248, USP48, ZNF503

Column: ADVS-8-2101458-s006.xlsx-S_Table_8_1_TCGA-Unnamed_878
Caption: Supporting Table 8.1  Click here for additional data file
Genes (45): ADSL, APEX2, ARHGAP45, ATXN10, CCNE1, CRNKL1, DNA2, DPYSL3, GLCCI1, GNAO1, HAND1, HDAC1, HR, IGFBP7, IL12A, KLHL13, LEPROT, LONRF3, MACIR, MAPT, MRPL20, MRPL45, NDUFS3, NEFL, NUP160, OR1D5, OR4F3, OR7A17, PNKD, POU3F2, PSMC5, PSME2, PTPRU, RELB, RIOX1, SCFD2, SHROOM3, SLC25A24, SLC25A32, SPRYD4, SRCIN1, SRP54, SYTL1, TOR4A, TRIB3

Column: ADVS-8-2101458-s006.xlsx-S_Table_8_1_TCGA-Unnamed_879
Caption: Supporting Table 8.1  Click here for additional data file
Genes (44): ASIC2, ATP5ME, BLMH, CASP3, CLIC6, CYP27B1, CYP4F11, DCP1A, DKC1, DMRT3, ENTPD1, EXOC1, F13B, FOXF2, GNB1, GPR19, GTPBP2, H2BC17, IFI16, IKZF1, IL12B, INHA, KCTD4, MSL1, MXD4, OR1E1, OSBPL11, PEAR1, PGM5, POU6F1, PPM1N, PRNP, PSMD4, RASL11B, RBM38, RFC4, SLC4A7, TCP11L2, TUBA1A, UBA3, UBE2G2, USP11, UTP4, ZNF436

Column: ADVS-8-2101458-s006.xlsx-S_Table_8_1_TCGA-Unnamed_880
Caption: Supporting Table 8.1  Click here for additional data file
Genes (46): ALG6, ARHGAP42, BABAM2, CARNS1, CYTH2, DCPS, DUSP23, EVI2A, FLCN, FYTTD1, GABRA6, GDE1, GOT1, H3C11, HMCES, HNRNPLL, HOXA13, HSPB8, IDUA, IL13, IRS1, LCP2, MFSD2A, MUL1, OR1E2, PDZD2, PLAAT1, PLPP6, POLQ, PQBP1, PRPF40A, PSMD12, RAB3A, RAMP1, RNF2, SIL1, SLITRK1, STK35, TFR2, TMED5, TXNDC12, UBE2M, UBR3, VMP1, ZNF569, ZNF593

Column: ADVS-8-2101458-s006.xlsx-S_Table_8_1_TCGA-Unnamed_881
Caption: Supporting Table 8.1  Click here for additional data file
Genes (43): ACTBL2, CDT1, CEP250, CTSV, DDX46, DNER, DPY19L4, DTD2, ERI1, FOXC2, GULP1, HAPLN4, IGFBPL1, IL15, KBTBD11, KLHL23, MICU2, MRPS18A, MYO18A, NCK2, NEDD9, NGDN, NHERF2, NOM1, OR1G1, OTX2, PDCD2L, PDGFB, PRIM1, PSMD9, PSTPIP1, PTMA, RMND5B, RNF5, SCLY, SGPP2, SULT2B1, TM7SF3, TMEM216, TNFAIP8, TNXB, VARS1, WTAP

Column: ADVS-8-2101458-s006.xlsx-S_Table_8_1_TCGA-Unnamed_882
Caption: Supporting Table 8.1  Click here for additional data file
Genes (43): AKR1C1, ANXA4, BASP1, BCL6, BRIP1, CAPN1, CCDC14, CDC42EP5, CDK17, CDYL, CFAP43, COBLL1, DNM1L, DYNC2I2, EIF5, GALNT2, GDAP1, GPR83, GTPBP3, H4C3, HAT1, HHEX, HSDL2, IL16, LDHA, LRSAM1, LYZ, MEOX2, MYO5C, NUB1, OBSL1, OR2F2, OR3A3, SCLY, SGPP1, SLC1A3, SOX14, STT3B, TUBB3, UBE2C, USP4, VPS26C, ZNF676

Column: ADVS-8-2101458-s006.xlsx-S_Table_8_1_TCGA-Unnamed_883
Caption: Supporting Table 8.1  Click here for additional data file
Genes (41): ASMTL, ATG12, BAG6, CAVIN2, CCDC136, CDC50A, CDCA7, CLDN7, CXCL11, CYP24A1, EIF3B, ENTR1, EPHB2, FBXL22, GART, GEN1, HCCS, IL17A, KCNH1, LPCAT2, MLEC, MROH1, NFAT5, NPHS1, OBSCN, OLFML2B, PDGFRA, PRSS12, RAB8B, RACGAP1, RAP2C, SMIM20, SUPT6H, TOE1, TRMT44, TTYH2, UTRN, XPNPEP1, YME1L1, ZC3H12C, ZFAND3

Column: ADVS-8-2101458-s006.xlsx-S_Table_8_1_TCGA-Unnamed_884
Caption: Supporting Table 8.1  Click here for additional data file
Genes (45): AEN, ALDH9A1, ATG3, CD3D, CD44, CISH, CLPS, COMMD6, COXFA4, CRHR1, CTTN, CUZD1, CYP4F22, DNAJB4, EXOC4, FOXJ1, FSAF1, H3-3B, HRAS, IL17B, LRRC8D, MCOLN2, MDFI, MED22, MMD2, MOB3B, MRPS10, MRPS31, NADK, PHPT1, PIK3IP1, POFUT2, PTGES2, QRFPR, SHMT2, SLC16A2, SLC35F3, SPRTN, TAX1BP1, TBC1D4, TCEAL8, THRA, TIMM10B, TYROBP, VPS33A

Column: ADVS-8-2101458-s006.xlsx-S_Table_8_1_TCGA-Unnamed_885
Caption: Supporting Table 8.1  Click here for additional data file
Genes (43): ACVR1B, ATOH8, B4GALT2, BRCA2, CD3E, COMP, CSKMT, CYB561D2, DTD2, DTL, ESRP2, FBXO9, FKBP7, GCH1, GID4, GMNN, IL17C, NARS2, OGA, OR10H1, ORC2, PATZ1, PKN1, PMAIP1, PPP1R1B, PRPF6, RABEPK, RASGRP1, SAPCD1, SIGLEC1, SLCO2A1, SSR1, STX3, TCF21, TMED10, TNRC6B, TXNRD1, UBE2T, USP10, VDAC3, VPS26A, ZCCHC14, ZNF766

Column: ADVS-8-2101458-s006.xlsx-S_Table_8_1_TCGA-Unnamed_886
Caption: Supporting Table 8.1  Click here for additional data file
Genes (45): ABAT, ALOX5AP, ANKRD12, AZIN1, BTBD17, CCT7, CD3G, CEP20, CKS2, CYB5A, CYP2R1, EDN3, ESPN, ETS1, EXTL2, FAM53B, GIMAP7, GPR65, H3C11, HAND1, IL17D, IL1RAPL1, MTFR1L, MYOD1, NCAPH, NDUFAF8, PCCB, PPP1R14A, PRDX1, PROK1, PRPS2, PRR15L, PTPN1, QDPR, RFNG, RNASEH1, SETD3, SLC40A1, SLC9A2, SRF, SVIL, TEX30, TRPM4, YKT6, ZNF701

Column: ADVS-8-2101458-s006.xlsx-S_Table_8_1_TCGA-Unnamed_887
Caption: Supporting Table 8.1  Click here for additional data file
Genes (44): ACSBG1, AIFM2, AKAP12, ALDH6A1, AP1S2, ASCL1, ATMIN, CD247, DEK, ECM1, EXT1, FAN1, FLT3, G3BP1, GART, GNAS, GOLT1B, GPR137B, HERC4, HNRNPD, IL17F, KCTD8, KLF2, LRPAP1, LRRN1, LTAP1, MCHR2, MKRN1, NBN, RASGRP1, RFC4, RNASEH2A, RPL5, SLAIN2, SLC16A1, SLITRK3, SPTLC2, TBC1D8, TDRD1, TGIF2, TMEM151A, XPO1, YIF1B, ZNF845

Column: ADVS-8-2101458-s006.xlsx-S_Table_8_1_TCGA-Unnamed_888
Caption: Supporting Table 8.1  Click here for additional data file
Genes (44): ADGRE2, ALOX5AP, AMMECR1, BABAM2, CASR, CCDC196, CD4, COCH, ELOVL5, ERICH1, ETV2, GGN, GPR143, GSTT2, HADH, HDAC7, HNRNPM, HSBP1, IKBKB, IL18, ITM2B, L3HYPDH, LIM2, LRIG1, MOGS, MYLK4, NFATC3, NMD3, NOC3L, OCEL1, OTOP1, PABPC4L, PPIH, RNF14, RSPH10B2, SH3BP5L, SNAPC3, SPINT1, SUSD4, TSR1, TTYH2, USP15, WDR75, ZNF761

Column: ADVS-8-2101458-s006.xlsx-S_Table_8_1_TCGA-Unnamed_889
Caption: Supporting Table 8.1  Click here for additional data file
Genes (44): ABHD2, ACER2, ADHFE1, ATP6V0E1, B4GALNT2, CIAPIN1, DHFR, DNAJA2, FAM117B, FAM89A, GINS1, H1-3, H2AZ1, HADH, HTR1A, IL19, INTS12, IRF6, KIF9, KISS1R, KMT5C, NANOGNB, NUDT16L1, PARD6G, PCGF1, PNP, PSMB3, RASGRP1, RGS10, RINL, RPL6, SAYSD1, SCPEP1, SPSB4, SRSF10, SUSD4, TDG, TERT, TXLNB, ZC3HAV1, ZNF277, ZNF622, ZP3, ZSCAN10

Column: ADVS-8-2101458-s006.xlsx-S_Table_8_1_TCGA-Unnamed_890
Caption: Supporting Table 8.1  Click here for additional data file
Genes (42): ADAMTS9, ADGRE3, ARHGAP28, ARHGEF40, CA1, CAPZA1, CEP135, CLIC2, DGAT2, DNAJC8, ECH1, EID2B, ENPP5, FAM162A, FGF10, FTO, GIT2, HS3ST1, IL1A, ILF3, KISS1R, KLF4, KMT5C, LGALS3, NIFK, ONECUT1, RAPGEF2, RCC1, RPUSD4, RSPH3, SCCPDH, SLC16A5, SLC35E3, SPRY4, SRSF10, TIPARP, TRUB1, UBE2L6, VDR, WDR18, ZNF264, ZNF74

Column: ADVS-8-2101458-s006.xlsx-S_Table_8_1_TCGA-Unnamed_891
Caption: Supporting Table 8.1  Click here for additional data file
Genes (44): ADAP2, AGO1, ANXA2R, ASCL4, ATP6V1D, C1orf21, CCNB1IP1, CCNP, CD8A, CDC50B, CHAF1A, CRTAC1, CRYBB3, EREG, GATB, GNL3, GPR65, H3C15, HBEGF, HIBCH, HOXA3, IL1B, KCND2, KDM2A, KLHL20, LIME1, MFGE8, MXD1, MYH11, NT5E, NTRK2, PABPC1, PMPCB, PNKP, PPM1G, SENP1, SLC38A5, SMC4, SPDL1, SPR, STAM, TMBIM1, ZC3H4, ZNF805

Column: ADVS-8-2101458-s006.xlsx-S_Table_8_1_TCGA-Unnamed_892
Caption: Supporting Table 8.1  Click here for additional data file
Genes (43): ABCC9, ABHD6, ABI1, ACVR1, AHR, APBB2, ATOX1, CEP170, COL4A4, COMMD10, CYP2A6, EIF4EBP2, ENTPD1, F7, FST, GALR3, GRIK1, H3C13, IGFBPL1, IL38, INTS12, LARP4, LOXL1, MOB1A, MRRF, MSI2, NRG2, NUP43, PBRM1, PCBP4, PLAUR, PM20D2, POLR1F, PRKRIP1, PRRT3, PSMD10, R3HCC1, RPS6KA5, ST3GAL1, SUMO2, SYNGR1, TRIB3, ZNF304

Column: ADVS-8-2101458-s006.xlsx-S_Table_8_1_TCGA-Unnamed_893
Caption: Supporting Table 8.1  Click here for additional data file
Genes (45): ADAMTS8, ASB16, ASF1B, BARHL2, BRD2, CFP, CHAC1, CNTRL, CORO6, CS, CSRNP3, CYP26C1, ELAVL3, FGFBP3, HSP90AA1, IL36RN, KBTBD6, MAN2C1, MED20, MEIOB, MSL1, NOC2L, NPB, ORC6, OXCT2, P2RX2, P2RX4, PIK3R3, POU2F2, PSMD6, PSMD7, RBMX2, SLC22A3, SLC25A42, SMC4, SMIM8, TCF20, TMCO4, TMEM200B, TNFSF13, TSNAX, TXNRD1, UMPS, ZNF547, ZNF641

Column: ADVS-8-2101458-s006.xlsx-S_Table_8_1_TCGA-Unnamed_894
Caption: Supporting Table 8.1  Click here for additional data file
Genes (45): BARX2, CCL2, CD2BP2, CD8B, CDC16, CETN3, COMMD10, DGKE, DHX33, DLG5, DONSON, EIF4B, FAM162A, FAM193A, G6PD, GRK6, HLA-C, ID3, IL36A, KDM1A, LGALS4, LTAP1, MATCAP1, METTL9, NAA25, NBAS, NFKB1, NUP88, PARK7, PAX1, PLAC9, PROSER2, PSG8, PSME3, RBBP8NL, RBFA, RPS26, RTCA, SHANK2, SLC29A4, SPTBN1, UPP1, YIPF5, ZFPM1, ZNF749

Column: ADVS-8-2101458-s006.xlsx-S_Table_8_1_TCGA-Unnamed_895
Caption: Supporting Table 8.1  Click here for additional data file
Genes (44): ARMC6, ARMC7, ATP5MC1, ATP6V1F, BRD1, BUB3, C1orf198, CDH8, CLIC1, CPD, DGKD, DUSP26, FOS, IL37, IL7, ITGB3BP, JRKL, KICS2, KLHDC4, KMT5B, LAMB1, LTBP3, MAPKAPK2, NOLC1, OSBP2, PIK3C2G, POGLUT3, PSG6, QSOX1, RCBTB2, SACS, SLC22A4, SMAD6, SMARCA2, SSR2, SYVN1, TBX22, TNPO3, TPST2, UQCRC2, USP6NL, VPS39, ZIC3, ZNF134

Column: ADVS-8-2101458-s006.xlsx-S_Table_8_1_TCGA-Unnamed_896
Caption: Supporting Table 8.1  Click here for additional data file
Genes (45): ACOT11, ADAT1, APC2, ATP5F1B, CD14, COIL, EID1, FAM171A1, FETUB, FOXE3, FXYD7, GDF6, GSDMD, IL36B, IVNS1ABP, KIF23, KPNA3, LAIR1, LIAS, MANSC1, MTIF2, NPM3, NTSR2, PGAP4, PHC2, PHLDB3, PPP2R5C, PSEN2, RAB18, RGS8, RNASET2, RPF2, SGK2, SLC25A30, SLC30A8, SLF2, SOX12, TBC1D15, TFRC, TM4SF1, TMCO6, TRAM1, UBE3A, ZNF211, ZNF692

Column: ADVS-8-2101458-s006.xlsx-S_Table_8_1_TCGA-Unnamed_897
Caption: Supporting Table 8.1  Click here for additional data file
Genes (45): ABHD11, ACSL1, BACH2, C9orf72, CDC7, CEP152, CFL2, CHD1, CKM, DYDC1, EML1, FAM163A, FBXL4, FRMPD4, HOXD3, HSP90B1, IL36G, KANK3, KBTBD2, KCNK5, KIF1A, LPXN, LSM7, LTN1, METTL16, MIA, MON2, NAB2, OR6A2, PRKACB, PTGIR, RANBP9, RRS1, RTF2, SETD2, SNX1, SORCS2, SPATA13, TEX2, THAP8, TMPRSS4, TNFSF4, UBE2Q2, ZNF765, ZNF776

Column: ADVS-8-2101458-s006.xlsx-S_Table_8_1_TCGA-Unnamed_898
Caption: Supporting Table 8.1  Click here for additional data file
Genes (40): ABCB10, ANXA2, ARPP21, BATF3, CD19, CDC45, CYP4X1, DEPDC1, FN1, FRZB, FUT9, GGH, GPR4, HEY2, IL1RN, ITM2A, LSM1, MOS, MRAS, MRPL3, MXD3, NEXMIF, NUP62, PLAAT3, PLTP, RAB11FIP5, RASGRF1, RGS20, RPGRIP1L, RPS3, RREB1, SAFB, SCYL2, SFT2D2, STEAP4, THBD, TOLLIP, TPRN, TTC12, ZNF586

Column: ADVS-8-2101458-s006.xlsx-S_Table_8_1_TCGA-Unnamed_899
Caption: Supporting Table 8.1  Click here for additional data file
Genes (42): ACAN, ADRA1A, ANKS6, ANLN, CDIPT, CLIP3, DCDC2B, DDAH2, DNAJB14, DVL2, EXOSC2, FARSB, FBXO46, HMGN3, IBTK, IL2, ILF2, KLK10, MECR, MTPN, NF2, NPFF, OR2T35, POLD3, PPP6R1, PTTG1, RIGI, S1PR5, SF3B6, SHH, SHROOM3, SMC5, SNX30, SYCP2, THEM5, TRIP12, UBE2G2, UNC5A, WDR4, YBX1, ZBTB46, ZNF274

Column: ADVS-8-2101458-s006.xlsx-S_Table_8_1_TCGA-Unnamed_900
Caption: Supporting Table 8.1  Click here for additional data file
Genes (40): ADRA1D, ALKBH2, AMN, ANKRD36B, ARK2N, AXL, CAPN15, CCDC80, CD70, COL2A1, GSTO1, HGH1, IDO1, IL20, LAMP2, LIF, LIFR, MAN1A1, MAP2K7, MAT2B, ME2, MRPL23, MYO1B, NUF2, PDE8B, PHF8, PLSCR1, RNF135, SCIN, SHC3, SIX5, SNAPIN, SNED1, SRPK2, TCEA1, TMEM126B, UBE4A, XRCC4, ZFAND6, ZMIZ1

Column: ADVS-8-2101458-s006.xlsx-S_Table_8_1_TCGA-Unnamed_901
Caption: Supporting Table 8.1  Click here for additional data file
Genes (42): ACY3, ADRA1D, BRIX1, BSG, BSPH1, CACNA1D, CFAP300, DCTN3, DIXDC1, DMKN, DTNBP1, EBF4, FBXO44, GATA4, H1-2, HPRT1, IL22, ITGA8, KLHL3, LHX2, MT2A, MXRA7, NPC1, PDE4A, PHF6, PLB1, PLTP, PMF1, PTCH2, SCAI, SH2D4A, SHFL, SLC15A1, SLC25A51, SMIM5, TICAM1, TMEM71, UBE2E2, USP21, ZC2HC1A, ZNF609, ZNF862

Column: ADVS-8-2101458-s006.xlsx-S_Table_8_1_TCGA-Unnamed_902
Caption: Supporting Table 8.1  Click here for additional data file
Genes (40): AAR2, ACSL5, ALDH3B1, ASF1A, CD48, CFL1, CNTROB, DAPK2, DDX39A, DIXDC1, EML5, FABP1, GADD45GIP1, HLA-F, HOXD13, IFIT3, IL23A, IRF2BP2, KIF3B, LAYN, LYZL4, MPHOSPH9, MZT2A, PEX1, PLA2G4C, RBMXL1, RBMY1B, RFT1, S1PR4, SERTAD1, SESN1, SMARCC1, SRRD, SUCNR1, TEFM, TENT4B, TNFSF14, TOR1A, ULK1, XBP1

Column: ADVS-8-2101458-s006.xlsx-S_Table_8_1_TCGA-Unnamed_903
Caption: Supporting Table 8.1  Click here for additional data file
Genes (40): ADAMTS18, ADIPOR1, ARL6IP6, CD28, CDC25A, CLIC4, CLIP1, CRAT, CXCL14, CYCS, DENND3, ERAP1, GABRB2, HIGD2A, HR, IFI30, IL24, IMP4, INSR, MIF, MTA3, NOC2L, ODAD1, OXT, PABIR1, PACSIN2, PGR, PLIN3, PRR11, PYY, RCHY1, RGS11, RIPK4, RMND1, RPL18, SCYL3, SLC35F3, TPGS2, TRIM25, TSLP

Column: ADVS-8-2101458-s006.xlsx-S_Table_8_1_TCGA-Unnamed_904
Caption: Supporting Table 8.1  Click here for additional data file
Genes (40): ALG14, ATOSA, ATP5MF, CACNA1B, CD40, CEP55, CHML, COL10A1, COL4A5, CXCL14, EFNA5, EHD1, ERGIC1, GRAP2, HOXD3, IFNAR1, IL25, INSIG1, KCNC4, LMTK3, MAN1A2, MED22, MS4A6A, MYBBP1A, OR7G3, PTGS1, RASA2, RGS9, RIOK2, RPL27, SH3GLB2, SLC12A5, SLC16A3, SLC25A24, SMARCA5, SPEF1, TERF1, TNIP3, TXNL4A, WBP11

Column: ADVS-8-2101458-s006.xlsx-S_Table_8_1_TCGA-Unnamed_905
Caption: Supporting Table 8.1  Click here for additional data file
Genes (40): ARHGAP19, ARMC1, BCR, BTG3, CD80, CDH20, CUL5, CXCL16, DCK, DGKA, DQX1, EIF4ENIF1, F2R, FLI1, GALR2, GAPDH, HNRNPC, IKZF4, IL26, INPP5D, IPO7, KPNA3, MAMSTR, MTSS1, NASP, OSBPL6, PBX2, PDPK1, PLEC, PLP2, SKAP2, STK36, SYNJ1, TBX5, TCTN2, TLX1, UBE2J1, WIPF1, ZNF699, ZP1

Column: ADVS-8-2101458-s006.xlsx-S_Table_8_1_TCGA-Unnamed_906
Caption: Supporting Table 8.1  Click here for additional data file
Genes (41): ACBD5, APLN, ATP1A3, C12orf60, CD86, CPXM2, CXCL14, EDEM1, EPS8L3, FGD6, FOXP4, FRMD8, GTF3C5, HCAR3, IFI30, IFT74, IL3, ING3, KLK8, LHX8, MAB21L3, MOB3C, NPM1, ODR4, PDE4D, PIBF1, PKN1, RASIP1, SLC17A9, SLC5A1, SMARCA2, SOX17, SPNS3, SSNA1, SUMO1, TFB1M, THEM4, THRA, ZBTB46, ZNF101, ZNF266

Column: ADVS-8-2101458-s006.xlsx-S_Table_8_1_TCGA-Unnamed_907
Caption: Supporting Table 8.1  Click here for additional data file
Genes (41): ADSL, AIM2, AJAP1, ALYREF, ARFRP1, ARHGAP12, ARSF, ASCC2, ATP6V0C, BRCA1, CASP9, CCK, CCNI, CYGB, DLX3, DSN1, DUOXA2, ENTREP3, FANCD2OS, GNA14, GPC4, GPR146, HSD17B6, IL34, KIRREL3, MFSD8, NIT2, PDCD11, PTPN18, RNF166, RPLP2, SEC24D, SLC2A1, ST3GAL3, SUMO2, TEAD2, THOC1, TMPRSS11B, TXNDC17, ZBTB34, ZNF426

Column: ADVS-8-2101458-s006.xlsx-S_Table_8_1_TCGA-Unnamed_908
Caption: Supporting Table 8.1  Click here for additional data file
Genes (42): ARL17A, ATP2B1, BARHL2, CCKAR, CD8A, COPS4, DCPH1, DEFB107A, DNAJB9, DYNLT1, ECT2, F2R, FGF7, HMGB2, IL15RA, IL4, LHX2, LY86, MYC, NONO, NUP50, PACRGL, PLA2G4A, POU2F1, PPP1CA, PPP1R3C, PRRC2C, PTP4A1, RASSF8, RPS6KA3, RRP7A, SLC17A7, SLC38A6, TIMM8B, TIPARP, TMX1, TPRKB, UACA, VPS26A, WNT10A, ZNF121, ZZZ3

Column: ADVS-8-2101458-s006.xlsx-S_Table_8_1_TCGA-Unnamed_909
Caption: Supporting Table 8.1  Click here for additional data file
Genes (39): ABCB10, ALDH4A1, ALG3, CCKBR, CD34, CDK10, CDK18, DCLRE1C, DHX38, EGFLAM, EMP3, FAM117A, FN3K, GLOD4, IL5, KAZN, KIF5B, KREMEN1, MTHFD2L, NCAPD2, NDC80, NOVA2, OR2A7, PODN, PRADC1, PROP1, PTPRZ1, RAC1, SAE1, SCAPER, TNIP2, TNPO3, TOP2B, TRIM31, U2AF1, UBE2G1, UCHL3, UQCRFS1, ZNF561

Column: ADVS-8-2101458-s006.xlsx-S_Table_8_1_TCGA-Unnamed_910
Caption: Supporting Table 8.1  Click here for additional data file
Genes (39): ADGRL3, ANGPTL6, AP3S1, ATP6V0B, CCDC126, CCDC18, CNOT7, DDOST, DUSP8, ECHS1, EIF4E2, ELOVL7, FGF11, FKBP1A, FOXD1, GMEB2, H2AJ, IL6, ISOC1, KAT6A, KCTD12, LRRFIP2, MACROH2A1, MUC13, MYOM1, PER1, PIK3CG, PPIL3, RNMT, SLC35F2, SLCO2A1, TGFBRAP1, TIMELESS, TMT1A, TSKS, TUBG1, UCN, WNT3A, ZNF562

Column: ADVS-8-2101458-s006.xlsx-S_Table_8_1_TCGA-Unnamed_911
Caption: Supporting Table 8.1  Click here for additional data file
Genes (41): ALDOC, ARID4A, ARL10, ARMCX3, ATG5, BEND3, CAB39, CAPRIN2, CDC14B, CSMD2, CSNK1G3, DEGS1, ELANE, EMC10, FGD3, FKBP11, FZD8, GPSM2, HLX, HMBOX1, HS3ST3A1, IKBIP, IL7, KDM5A, LRRC14, MAEA, MOB1A, MT1B, N4BP3, OR10Q1, RNF166, SLC66A1, SPC24, SPTLC2, SYT2, TARBP1, THOP1, TMCC3, TXNDC12, UST, ZNF146

Column: ADVS-8-2101458-s006.xlsx-S_Table_8_1_TCGA-Unnamed_912
Caption: Supporting Table 8.1  Click here for additional data file
Genes (38): ALPK3, AMZ2, ASPDH, ATP10D, BFSP1, CD36, CRLF1, CSF3, EPHX1, GAD1, HK2, IL9, KALRN, KCNJ3, KIAA1143, KIFC2, KMT2E, MEST, MYBPH, NIPAL4, NUP62, PLAAT3, PLXDC1, POU3F2, RBM6, RGS7, RPLP0, S100A11, SIAE, SLC6A3, SMYD2, TAOK2, TMEM147, TMEM205, TTC38, USP9X, UTP15, ZNF234

Column: ADVS-8-2101458-s006.xlsx-S_Table_8_1_TCGA-Unnamed_913
Caption: Supporting Table 8.1  Click here for additional data file
Genes (38): ALDH6A1, CA2, CD9, CHMP5, CNBP, CPAP, DCAF1, DRAM1, F2RL3, FEN1, FLAD1, GALNT14, GET1, GNL2, H4C3, IL4, INHA, ISYNA1, ITPR1, KLHL18, KLHL29, KLK15, KRT14, LY6H, MBNL1, MYF6, OCEL1, OR6X1, PSMF1, RAB38, RPLP1, SLFN12L, SNCA, SPR, SRPK2, TUBGCP3, WEE1, ZNF823

Column: ADVS-8-2101458-s006.xlsx-S_Table_8_1_TCGA-Unnamed_914
Caption: Supporting Table 8.1  Click here for additional data file
Genes (39): ARMC8, CASP3, CCDC6, CCN4, CLN8, DLX1, DNPH1, FEZ2, GNB3, GUCY2D, HDAC5, HEXA, HJURP, HOXB7, INHBA, KATNBL1, KCNA3, KHDRBS1, KIF23, KLK13, LAMP2, MBNL2, MYT1L, NCOA6, OCRL, PNP, PTPRZ1, PUM1, RARA, RDH13, REC8, RPAIN, SHE, SKA3, TAAR5, TGFBR2, TRIM32, ZNF625, ZNF724

Column: ADVS-8-2101458-s006.xlsx-S_Table_8_1_TCGA-Unnamed_915
Caption: Supporting Table 8.1  Click here for additional data file
Genes (37): ADAR, ARHGEF1, ARK2N, CEP85, CPSF1, CTU1, DYNC2LI1, EEF1A2, EIF4E3, EIF4EBP1, ETV5, HACE1, HS6ST3, IGFBP3, INHBB, KPNB1, MCHR2, MEF2C, NPEPPS, NR1H3, PRAMEF10, PRRT3, PTPRE, RALGDS, RASSF1, RNPEP, SCARB1, SDCBP2, SLC25A43, SLC4A7, STC2, TAF13, TCHP, TMEM175, TTC5, UBQLN1, ZNF799

Column: ADVS-8-2101458-s006.xlsx-S_Table_8_1_TCGA-Unnamed_916
Caption: Supporting Table 8.1  Click here for additional data file
Genes (36): BNC2, C3orf80, CAMKK2, CD40, CKAP2L, CNBP, CPT1A, DDX5, DGKI, DMD, EIF4EBP2, FAM13B, HAUS4, ILDR2, INHBC, LIM2, LNPK, LY6E, LYPD1, MAP2K5, MICU2, MT1H, MT1M, MUC13, PKNOX1, PNMA1, POLE3, PTGER2, RAB4A, RBMY1J, RSRC1, SLC25A42, TIPARP, ZBTB22, ZC3H7A, ZNF443

Column: ADVS-8-2101458-s006.xlsx-S_Table_8_1_TCGA-Unnamed_917
Caption: Supporting Table 8.1  Click here for additional data file
Genes (38): AQP5, ATP5MC2, ATXN1, CCDC92, CD200R1, CD40LG, CD44, CDC6, CHST3, CNNM2, CYP24A1, DNA2, HSPE1, INHBE, LPAR2, MBD6, MED12, NCAPG2, NOTCH2, NUCKS1, P2RX4, RAB34, RBM47, RRP15, SIGLEC5, SUPV3L1, SVIL, TARS1, TM2D2, TMED7, TMEM39A, TNC, UBE2I, UGGT1, VASP, VKORC1L1, ZIC1, ZNF490

Column: ADVS-8-2101458-s006.xlsx-S_Table_8_1_TCGA-Unnamed_918
Caption: Supporting Table 8.1  Click here for additional data file
Genes (40): ALG9, ARHGEF2, CACNA2D1, CD44, CD48, CIRSR, CUEDC2, DNAJB4, DNASE2, EIF4E, FANCI, GALNT2, GMFG, H2BC26, HAS1, HNRNPDL, HSF4, INS, LYPLAL1, MCM10, MMACHC, NFYC, OSBPL6, OVOL1, P2RX7, PHTF2, PPARGC1B, PRRT1, PRSS27, PRTN3, SCNN1A, SDC2, SLC25A21, SLC46A2, SLC4A2, STK24, SYPL1, TP53I3, TUBA8, ZCCHC7

Column: ADVS-8-2101458-s006.xlsx-S_Table_8_1_TCGA-Unnamed_919
Caption: Supporting Table 8.1  Click here for additional data file
Genes (40): ABCA7, ABCC4, CD82, CISD1, CRYAB, CWC27, DDX39B, EPHA5, FASN, FNBP4, GJA8, GPC3, GRIPAP1, HPCAL4, IL18, IL2RG, INS-IGF2, ITGA5, JUN, KLHL5, LYST, MED27, MTDH, NKX6-1, NRP2, NUP155, PLEKHB1, PRKACA, PRKCH, PTRH2, RANBP3, SP3, SSX2IP, STAT5B, TAAR2, TTLL10, USB1, VAT1, WBP11, ZNF415

Column: ADVS-8-2101458-s006.xlsx-S_Table_8_1_TCGA-Unnamed_920
Caption: Supporting Table 8.1  Click here for additional data file
Genes (40): ACSBG1, ACTN2, APCDD1, ARHGEF4, BCAT1, CRKL, CSF2RB, CSTF1, DEAF1, EIF5, ERLEC1, ETF1, ETNK1, EXTL2, FEZF2, GEMIN4, GH1, GPR55, HCN4, INSIG2, INSL3, ISYNA1, KCNK13, MAN2A1, MAPT, OR2Y1, PARVB, PITPNM1, PLOD2, PNN, RAB3IP, RPA3, SCIN, SDF2L1, SEC24C, SET, SOX18, UQCC5, ZFAND6, ZNF677

Column: ADVS-8-2101458-s006.xlsx-S_Table_8_1_TCGA-Unnamed_921
Caption: Supporting Table 8.1  Click here for additional data file
Genes (38): ACYP1, ANXA3, ARHGAP28, B3GNT5, CACNB1, CDYL, CERS5, CFAP300, COPS4, COX6C, CSRP3, CTNNB1, DAPP1, DDX55, E2F1, HCRTR1, HIVEP3, HNRNPA2B1, IDH3A, IMP4, INSL5, ISG15, KIRREL3, LONRF1, MAP3K1, NIPBL, NLRP12, PIGZ, PITX2, PKP1, PLA2G15, PTPN7, RBM6, RECK, RPA3, S1PR2, SKP2, ZNF506

Column: ADVS-8-2101458-s006.xlsx-S_Table_8_1_TCGA-Unnamed_922
Caption: Supporting Table 8.1  Click here for additional data file
Genes (39): AP2B1, CAMK2D, CGB8, CGGBP1, CLSTN2, GANC, GLP2R, GPANK1, GPT, GUSB, HBP1, HDAC9, IKBKE, INSL6, KDM2A, LARP4B, LILRB5, MED9, MRPL36, NFE2L3, NOC4L, NUP62, OBSCN, PPIC, PRDX5, PRDX6, PTPRN2, RBPMS2, RCN1, RPA3, SLC35F6, SLC9D1, SNU13, TENT5A, TSLP, UBE2S, ZC3H12A, ZNF235, ZNF682

Column: ADVS-8-2101458-s006.xlsx-S_Table_8_1_TCGA-Unnamed_923
Caption: Supporting Table 8.1  Click here for additional data file
Genes (40): ACOT7, ANTKMT, APAF1, APOA2, ARL6IP6, BCAR3, CEP89, CHAF1A, CMTM3, COL9A2, COX11, CRACR2B, DCC, DZIP3, EML5, ERICH1, FAM110D, FEZ1, GTF2H3, IKBIP, ILF2, ISM1, KIF2C, L3MBTL2, LAPTM4B, LARP4, NPR1, OPN4, OSGIN1, PA2G4, PRKCE, PXK, RALGAPA1, RDH13, S100A6, STXBP5, TBC1D12, TCIRG1, UTP15, YTHDF3

Column: ADVS-8-2101458-s006.xlsx-S_Table_8_1_TCGA-Unnamed_924
Caption: Supporting Table 8.1  Click here for additional data file
Genes (37): BDNF, CCDC60, CCR1, CPSF6, CSF1, DCLRE1A, DDX50, DHX29, FOXP1, GARIN5B, GNG8, GRWD1, ISM2, KAT6A, KLK10, LCMT2, LRRC73, MMP13, MYL4, N4BP2, NCAM1, NEK6, NOTCH2, NUP93, PCGF5, PCSK1N, PDSS2, PRODH2, RAD51C, RNF11, RNF121, RPRML, RSRP1, SDHC, SMC4, ST3GAL2, STAR

Column: ADVS-8-2101458-s006.xlsx-S_Table_8_1_TCGA-Unnamed_925
Caption: Supporting Table 8.1  Click here for additional data file
Genes (37): ARHGEF6, BPHL, CCN1, CFAP47, COLEC12, CREB3L4, CUL1, EFHC1, GPR157, HPS6, KITLG, NDUFB10, NFKBIE, NXN, OAZ2, PLAUR, PLXNC1, PNP, POP1, SEMA4G, SERTAD2, SF3B1, SHISA7, SLC22A4, SLC30A3, STAU1, TAF5L, TAGLN3, TAP2, TBC1D4, TCTN3, TELO2, TESK1, TIPARP, UBE3C, ZNF260, ZNF75D

Column: ADVS-8-2101458-s006.xlsx-S_Table_8_1_TCGA-Unnamed_926
Caption: Supporting Table 8.1  Click here for additional data file
Genes (39): C17orf100, CBY1, CD74, DHX33, DSC3, EAF2, ENAH, ENTPD3, EPB41L3, ERMP1, ERRFI1, HSPBAP1, IDH3B, KLHL36, LEFTY1, LMX1B, MRPL17, MTF2, NEUROD1, NGLY1, NUP107, PHF19, PIP5K1A, POLR3D, REXO2, RNF141, ROCK2, SAP30BP, SLC10A1, SLC15A3, SLC35F2, SLK, SNRNP25, ST14, TMEM268, VOPP1, VWA5A, ZNF529, ZNF579

Column: ADVS-8-2101458-s006.xlsx-S_Table_8_1_TCGA-Unnamed_927
Caption: Supporting Table 8.1  Click here for additional data file
Genes (39): ABCC5, ALOX5, AMPD1, ARID5B, C1S, CD79A, DHX16, DLEC1, EHD1, EIF3I, EP400, FAF1, FBXL20, GABBR2, GM2A, INA, KCNJ15, LEFTY2, LEPR, LRRC20, METAP1D, MLLT11, MRPL16, MXD1, NKX2-3, NLRP9, PAGE5, PLEKHA3, PTPN18, RP2, SLFN12, SPEN, SYNCRIP, TBX1, TFDP1, UFSP1, VASH2, YIPF3, ZNF585A

Column: ADVS-8-2101458-s006.xlsx-S_Table_8_1_TCGA-Unnamed_928
Caption: Supporting Table 8.1  Click here for additional data file
Genes (39): AGPS, ARHGEF9, ATP1A3, BCAM, BCAN, CATSPER2, DCAF1, DDX50, DOCK3, DUXA, EIF2S3, FASTKD2, FGR, FRAT2, GPR150, KCNAB3, LEP, MRPS25, NOPCHAP1, NOTCH4, PAX8, PLG, RGS6, RPA3, SERTAD3, SFRP4, SKA2, SMURF2, SNW1, SP6, TNR, TOPORS, TOX2, UBE2S, USE1, USP9Y, XIRP2, ZNF521, ZNF544

Column: ADVS-8-2101458-s006.xlsx-S_Table_8_1_TCGA-Unnamed_929
Caption: Supporting Table 8.1  Click here for additional data file
Genes (38): AATF, AOC2, BLVRB, CD3E, CD79B, DIPK1A, DNAJC12, EXD2, EZH2, FECH, GMDS, GNA14, GPSM2, HADHB, HSPD1, IFNAR1, INSRR, KIAA0930, LACTB2, LEPR, LIF, LIMD2, MAP3K13, MASP1, METTL27, MSRB2, MVK, NEMP1, NRAS, PHC1, PPIL4, PROK2, PRPS1, PVALB, RASEF, SACK1D, TRIM36, ZNF550

Column: ADVS-8-2101458-s006.xlsx-S_Table_8_1_TCGA-Unnamed_930
Caption: Supporting Table 8.1  Click here for additional data file
Genes (37): ACAN, CACNB3, CARD10, CD81, CHN2, CKLF, CPT1A, CYP2A7, EFCAB10, EHHADH, ELF1, FILIP1L, GMCL1, HADHA, IL24, KCTD1, LTA, MGAT2, MTURN, MYO10, OGFOD2, PARPBP, PCDH7, RNPC3, RPS20, RTL4, S100A12, SERPINA5, SLC25A45, SLF1, SRSF3, SSBP1, TJP2, TM9SF3, TSLIG3A, VRK3, ZNF497
